Paper: PMC4302110
Gene lists read by software from the paper's tables and supplementary files (Rummagene). Names were converted to human gene symbols, whatever the organism studied; row order is not kept.

Column: 12864_2014_6798_MOESM3_ESM.doc-0-Genes
Caption: nucleotide diversity varied greatly between genes and between populations (Table 4 and Additional file **3**)  Additional file 3: Nucleotide diversity for total (π t × 10 3 ) and genic region (π g × 10 3 ) by population. (DOC 73 KB)
Genes (12): FFAR1, FFAR2, FFAR3, FFAR4, GPR84, GPRC6A, TAS2R16, TAS2R20, TAS2R39, TAS2R41, TAS2R42, TAS2R60
